Paper: PMC6751318
Gene lists read by software from the paper's tables and supplementary files (Rummagene). Names were converted to human gene symbols, whatever the organism studied; row order is not kept.

Column: Table_2.docx-0-Gene
Caption: repair genes was obtained from the DNA repair-related pathways in KEGG and the literature (**Supplementary S2**)  Click here for additional data file
Genes (92): ATR, BACH1, BLM, BRCA1, BRCA2, CDK7, CETN2, CHAF1A, CUL4B, DDB1, DDB2, DNA2, EME1, EME2, ERCC2, ERCC3, ERCC4, ERCC5, EXO1, FAAP100, FAN1, FANCD2, FANCM, FEN1, GEN1, GTF2H1, GTF2H2C, GTF2H2C_2, GTF2H3, GTF2H4, GTF2H5, HES1, HMGB1, MCM2, MCM4, MCM5, MCM7, MLH1, MNAT1, MPG, MSH2, MUS81, NEIL1, NEIL2, NEIL3, NTHL1, OGG1, PALB2, PMS2, POLB, POLD1, POLD3, POLE, POLE3, POLE4, POLG, POLH, POLI, POLK, POLN, POLQ, PRIM1, PRIM2, PRKDC, RAD1, RAD23A, RAD23B, RAD51, RAD54L, REV3L, RFC1, RIF1, RNASEH1, RNASEH2A, RPA1, RPA2, RPA4, SLX4, SMUG1, SPRTN, SSBP1, SYCP3, TOP3A, TOP3B, UBE2T, UBE2V2, UNG, WDR48, WRN, XPA, XPC, XRCC6

Column: Table_2.docx-0-Gene_1
Caption: repair genes was obtained from the DNA repair-related pathways in KEGG and the literature (**Supplementary S2**)  Click here for additional data file
Genes (101): ALKBH2, ALKBH3, APEX1, APEX2, ATM, ATR, ATRIP, BIVM-ERCC5, BRCA1, BRCA2, BRIP1, CCNL1, CDK7, CENPS, CETN2, CLK2, DCLRE1A, DCLRE1C, DDB1, ECD, ERCC1, ERCC4, ERCC5, ERCC6, EXO1, FAN1, FANCA, FANCB, FANCC, FANCD2, FANCE, FANCF, FANCG, FANCI, FANCL, FANCM, GTF2H2C_2, GTF2H4, HES1, HMGB1, MBD4, MCM2, MCM3, MCM4, MDC1, MED1, MNAT1, MPG, MRE11, MSH2, MUS81, NABP2, NBN, NEIL1, NEIL2, NEIL3, NHEJ1, PALB2, PARP1, PARP2, PARP3, PARP4, POLA1, POLE, POLE2, POLE3, POLK, RAD17, RAD18, RAD50, RAD51, RAD51C, RAD54L, RECQL4, RECQL5, REV3L, RFC1, RFC2, RFC3, RFC4, RFC5, RMI1, RMI2, RNASEH1, RNASEH2A, RNASEH2B, RNASEH2C, SEM1, SHPRH, SLX1A, SLX1B, SLX4, SSBP1, SYCP3, TELO2, TREX2, UNG, XPC, XRCC4, XRCC5, XRCC6

Column: Table_2.docx-0-Gene_2
Caption: repair genes was obtained from the DNA repair-related pathways in KEGG and the literature (**Supplementary S2**)  Click here for additional data file
Genes (88): APEX2, ATR, BRCA1, BRCA2, CDK7, CENPX, CHEK1, CHEK2, CUL4A, CUL4B, DCLRE1C, DDB1, DUT, EME1, EME2, ENDOV, ERCC1, ERCC2, ERCC3, ERCC4, ERCC5, ERCC6, ERCC8, FAN1, FANCA, FANCB, FANCC, FANCG, FANCI, FANCL, FANCM, FEN1, GTF2H5, HAP1, HELQ, HES1, MCM2, MCM4, MCM6, MCM7, MLH1, MPG, MSH6, NEIL3, PARP1, PARP2, PARP3, PARP4, PER1, PMS2, PNKP, POLA2, POLD1, POLD3, POLH, POLL, PRKDC, RAD23A, RAD23B, RAD50, RAD51, RAD51D, RAD52, RAD54B, RAD54L, RAD9A, RBBP8, RBX1, REV1, REV3L, RFC1, RMI1, RNASEH2A, RRM2B, SEM1, SMUG1, SYCP3, TDG, TOPBP1, UNG, UVSSA, XAB2, XRCC1, XRCC2, XRCC3, XRCC4, XRCC5, XRCC6

Column: Table_2.docx-0-Gene_3
Caption: repair genes was obtained from the DNA repair-related pathways in KEGG and the literature (**Supplementary S2**)  Click here for additional data file
Genes (89): APEX1, APEX2, APTX, ATR, BIVM-ERCC5, BRCA1, CENPX, DCLRE1B, DCLRE1C, DMC1, DNA2, DNTT, ERCC2, ERCC4, ERCC5, ERCC6, ERCC8, FAAP100, FAAP24, FAH, FANCB, FANCC, FANCD2, FANCG, GTF2H2, GTF2H3, GTF2H5, HES1, HLTF, HMGB1, MAD2L2, MCM2, MCM5, MCM6, MCM7, MLH1, MLH3, MNAT1, MRE11, MSH2, MSH3, MSH4, MSH5, MSH6, NBN, NEIL1, NTHL1, NUDT1, OGG1, PALB2, PARP1, PARP2, PARP3, PARP4, PCNA, PMS2, POLA1, POLE, POLE2, POLE3, POLE4, POLH, POLN, RAD51, RAD51B, RAD51C, RAD51D, RBX1, REV1, RFC1, RFC4, RMI1, RPA1, RPA2, RPA3, SEM1, SLX4, TDG, TOP3A, TOP3B, TP53, TP53BP1, UBE2A, UBE2B, UBE2N, UNG, USP1, XPC, XRCC5

Column: Table_2.docx-0-Gene_4
Caption: repair genes was obtained from the DNA repair-related pathways in KEGG and the literature (**Supplementary S2**)  Click here for additional data file
Genes (97): APEX1, APEX2, APLF, ATR, BLM, BRCA2, CCNH, CDK7, CENPX, CETN2, CUL4B, DDB1, DDB2, EME1, ERCC1, ERCC2, ERCC3, ERCC5, ERCC6, FAAP20, FAAP24, FANCA, FANCL, FEN1, GTF2H1, GTF2H3, H2AX, HUS1, JUNB, LIG1, LIG3, LIG4, MCM2, MCM3, MCM4, MCM5, MCM6, MGMT, MLH1, MLH3, MMS19, MNAT1, MPG, MSH2, MSH6, MUTYH, NEIL1, NEIL2, NEIL3, OGG1, PMS1, PMS2, POLA1, POLD1, POLD2, POLD3, POLD4, POLE, POLL, POLM, PRKDC, PRPF19, RAD23A, RAD23B, RAD50, RAD51, RAD51B, RAD51C, RAD51D, RAD54B, RAD54L, RDM1, RECQL, RFC2, RFC3, RFC5, RMI1, RMI2, RNASEH2A, RNASEH2B, RNF4, RNF8, RNH1, SETMAR, SLX1B, SMUG1, SPO11, SSBP1, TDP1, TDP2, TOP3A, TREX1, UBE2T, UNG, WDR48, XRCC5, XRCC6

Column: Table_2.docx-0-Gene_5
Caption: repair genes was obtained from the DNA repair-related pathways in KEGG and the literature (**Supplementary S2**)  Click here for additional data file
Genes (14): GTF2H2, GTF2H4, GTF2H5, LIG4, MCM4, MCM7, POLI, RNF168, RPA1, RPA2, RPA3, SSBP1, WDR48, XRCC5

Column: Table_3.docx-0-Gene
Caption: repair gene using ANOVA and ultimately obtained 120 differentially expressed genes (FDR < 0.05) (**Supplementary S3**)  Click here for additional data file
Genes (102): APTX, ATR, BLM, BRCA1, BRCA2, BRIP1, CCNH, CCNL1, CDK7, CHEK1, CHEK2, CLK2, CUL4B, DCLRE1C, DDB2, DMC1, ECD, ERCC2, ERCC4, ERCC5, ERCC6, ERCC8, EXO1, FAH, FANCA, FANCC, FANCG, FANCI, FEN1, GTF2H1, GTF2H4, GTF2H5, HAP1, HLTF, HUS1, JUNB, LIG1, LIG4, MBD4, MCM4, MCM6, MLH1, MNAT1, MPG, MSH2, MSH3, MSH6, MUS81, MUTYH, NBN, NEIL3, PALB2, PARP3, PCNA, PMS1, PNKP, POLD2, POLD4, POLE, POLE2, POLE3, POLH, POLI, POLM, POLQ, RAD1, RAD23B, RAD51, RAD51C, RAD54L, RAD9A, RBX1, RECQL, RECQL4, RECQL5, RFC1, RFC2, RFC4, RFC5, RMI1, RNASEH1, RNASEH2A, RNF4, RNH1, RPA1, SMUG1, SSBP1, TDG, TDP1, TOP3A, TOP3B, TP53, TP53BP1, UBE2A, UBE2N, UBE2V2, WRN, XAB2, XPA, XPC, XRCC2, XRCC4
